Paper: PMC9314940
Source: Rummagene, which extracts columns of genes from supplementary tables. Genes are given as human symbols even where the study used another organism, and not in the table's order.

Column: AJH-97-548-s001.docx-2-Aberrations_detected_by_FISH_1
Caption: All 41 samples were analyzed by the conventional pathway (Table **S1**)  Figure S1. Illustration of the filter settings for structural variant calling in case 19. Figure S2. Complex translocation involving chromosome 11, 12 and 21 resolved by OGM (case 3). Figure S3. Clone size of low level chromosomal abnormalities. Table S1. Standard testing pathway in B‐ and T‐ALL at diagnosis. Table S2. Regions with known submicroscopic copy number changes in ALL. Table S3. Number of structural variants retained with each filter step for 41 ALL cases. Table S4. Optical genome mapping quality parameters of 41 ALL cases. Table S5. The full results for all techniques including the standard genetic testing pathway and the optical genome mapping. Table S6. Comparison of OGM and MLPA  Click here for additional data file
Genes (7): TLX1, KMT2A, TAL1, TLX3, PICALM, LMO2, MYC

Column: AJH-97-548-s001.docx-2-MLPA_copy_number_alterations_involving
Genes (7): EBF1, BTG1, RB1, IKZF1, ERG, ETV6, PAX5

Column: AJH-97-548-s001.docx-3-Unnamed_0
Genes (10): EBF1, RB1, TP53, CDKN2B, BTG1, CDKN2A, ERG, PAX5, IKZF1, ETV6
